Paper: PMC3523547
Source: Rummagene, which extracts columns of genes from supplementary tables. Genes are given as human symbols even where the study used another organism, and not in the table's order.

Column: fonc-02-00194.nxml--Gene_symbol
Caption: the antigens we have identified, we ordered the transcripts according to functional groups (Table **3**)  Pediatric tumor antigens arranged by functional categoryCD19CD79ACD49DCD79BCD43SLC39A8SLC19A1CD45-APP2RY8P2RY11IL17RECD281SIPR4CD72MTDHCD146/MCAMCLEC2DMILR1GJA3CD22C18orf1SLC7A6GPC2CACNA1ICD53EPOROSTM1ANO9PKD1L2MMP14KCNE4LDLRAD3NTSR2MS4A4A/CD20L1MS4A6A/CD20L3CLCN7SLC38A6GPR56IGF2R/CD222CD28GRIK4FZD10/CD350GPR34HLA-GMSR1/CD204FLT3LGCSF1R/CD115MR1CD107aSLC43A3CD155PCDHGA3BAI1KREMEN2SLC35E2SLC29A4EPHB2EPHB3DRD4CD279/PD1LPPR3/PRG2NKAIN4ICAM5CD112CSPG4CADM4/IGSF4CAJAP1PCDHB13CD25GPR1EPHB4XGSLC30A5VEZTSTEAP1FAT4SLC38A9LRRN6A/LINGO1OPN3TRPM4KCNG2LYPD1IL1RAPGLG1ITM2ACD42cIL27RAKIAA1715EFNB1GRIN2CGALR2ROM1ADORA2BLGR4CD73SLC6A11SGCBPERPCKLFLRIG1FGFR2SLC39A7PTGDR2TM4SF5MARVELD2CD301KCNU1ASGR1GJB2ACVR2BCDHR5ASGR2CD353GPR68SLC13A5LPPR1/PRG3SLC10A4CHRNA3TMEFF1CHRNB4MMDSLC7A1ORAI2CACNG4SYT11NRG1VANGL2LRFN4SLC6A2ODZ3TMEM237CD276PODXL2CELSR3UNC5CPCDHB10SLC7A5P2DAGLBETAKCNQ2DLL3NKAIN1GABRB3TMEM198IGSF9LEPROTL1LPPR5/PRG5SLC6A15CACNA1BPANX3MPZL1ULBP2CDH15CD280VANGL1LRRC8EGPR175VASNSLC10A3CACNA1ACADM1/IGSF4ALRRC15SLC16A8PTCRACHRNA1FGFR4MEGF10ACVR2AKCNN3SEMA6BCD271/NGFRMETPCDHB12CHRNGCD362/SDC2IGHA1TBXA2RADRA2CGSG1LSSTR5SLC5A8HTR7PCDHB18HBEGFP2RX3CD85k/LILRB4ADAM22PTGER3GRIN3ATRPV4CACNG8SLC9A1CD30CD185GLP1RCST11CDH23WFDC10AOR2L2PKD2L1GPR26ATP8B2
Genes (177): HBEGF ITGA4 SPN PTGER3 PVR TNFRSF8 ACVR2B ASGR1 MTDH ACVR2A TLR1 EPHB3 PTGDR2 CLCN7 EPOR CLEC2D ASGR2 SLC38A9 KREMEN2 CXCR5 NECTIN2 PKD2L1 FGFR4 OPN3 TM4SF5 CACNA1A KCNE4 MPZL1 LRRC8E AJAP1 GJB2 SLC43A3 LYPD1 SEMA6B LGR4 LEPROTL1 ITM2A OSTM1 SGCB UNC5C SLC30A5 MARVELD2 NT5E CHRNA3 FGFR2 ULBP2 TPRA1 SLC19A1 TMEM198 SLC5A8 PCDHB12 GLG1 CDH15 SLC39A7 PCDHB10 ROM1 KCNN3 ADGRG1 P2RY8 CD28 DLL3 XG NKAIN1 ADORA2B CLEC10A NKAIN4 SLC6A2 PKD1L2 VASN VANGL1 SLC39A8 CD53 CKLF ORAI2 LDLRAD4 GRIK4 SLC29A4 CD79A CHRNG SLC9A1 IGSF9 GLP1R GJA3 SLC6A15 SLC13A5 MEGF10 PANX3 GSG1L LRIG1 CDHR5 TMEM237 WFDC10A LRRC15 OR2L2 CACNA1I CD19 TRPV4 GPC2 LAMP1 IL27RA EPHB2 VANGL2 STEAP1 PERP PCDHB13 CD276 CELSR3 SLC10A4 CACNA1B SLC7A6 GPR68 PTCRA SLC16A8 SLC35E2B HTR7 CST11 EFNB1 CMKLR2 GABRB3 DAGLB LDLRAD3 P2RY11 MET IL1RAP TBXA2R ADRA2C CD22 SLC10A3 PODXL2 MRC2 FAT4 IL17RE SSTR5 MMD CD72 MILR1 GPR26 KCNQ2 LRFN4 ANO9 PCDHGA3 VEZT CACNG8 PTPRCAP TRPM4 GRIN3A KCNU1 ICAM5 CACNG4 GALR2 MMP14 SLC7A1 CHRNB4 SLAMF8 ADGRB1 MR1 TMEFF1 ATP8B2 FLT3LG GRIN2C DRD4 SLC38A6 HLA-G SYT11 P2RX3 LNPK KCNG2 CSPG4 CD79B CHRNA1 SLC6A11 NTSR2 CDH23 ADAM22 GPR34 EPHB4 NRG1
